Paper: PMC5803080
Gene lists read by software from the paper's tables and supplementary files (Rummagene). Names were converted to human gene symbols, whatever the organism studied; row order is not kept.

Column: NIHMS902931-supplement-4.xlsx-G401cells_-_BAF47_Proteomics-Gene_names
Genes (567): ABCE1, ABCF2, ACIN1, ACTL6A, ACTN1, ACTN4, ACTR1A, ADAMTS1, AGFG1, AGO2, AGO3, AHCTF1, AHDC1, AHNAK, AIFM1, AIMP1, AKAP8, AKAP8L, ALYREF, AP2M1, AP3M1, APOBEC3C, ARCN1, ARGLU1, ARHGEF7, ARID1A, ARID1B, ARID2, ARID3B, ASCC3, ATP5F1A, ATXN2, ATXN2L, BAG4, BAZ1B, BCAS2, BCKDHB, BCL7A, BCL7B, BCL7C, BCLAF1, BICRA, BICRAL, BRD7, BRD9, BUD13, C19orf53, C1orf35, C9orf43, CACTIN, CALML5, CAMK2D, CAPRIN1, CAPZA1, CAVIN1, CBX3, CBX5, CCDC137, CCDC59, CCDC86, CCN1, CCN2, CD2BP2, CDC5L, CENPV, CEP290, CETN2, CFAP65, CGNL1, CHAMP1, CHCHD1, CHD2, CHERP, CHLSN, CHTOP, CIRBP, CLTA, CLTB, CNOT12, COL11A1, COL18A1, COL1A1, COL1A2, COPA, COPB1, COPE, COPG1, COPS2, COPZ1, CORO1B, CPSF6, CPSF7, CRIP2, CRNKL1, CSRP1, CSRP2, CSTA, CTCF, CTTN, CWC15, DAZAP1, DCD, DDB1, DDX1, DDX17, DDX18, DDX21, DDX23, DDX27, DDX3X, DDX3Y, DDX5, DDX54, DEDD, DHX30, DHX9, DIDO1, DKC1, DNAJA1, DNAJA2, DNAJA3, DNAJC10, DNTTIP2, DPF2, DSG1, DSP, DUSP11, DYNC1H1, DYNC1LI2, EBNA1BP2, EEF1B2, EEF1D, EEF1G, EFTUD2, EIF3B, EIF3G, EIF4G1, EIF6, ELAVL1, ELOB, ELOC, ERCC2, ERH, EWSR1, EZR, FAM120A, FARP1, FARSA, FAU, FBL, FGF2, FHL2, FILIP1L, FIP1L1, FLNA, FLNB, FLNC, FOXC2, FTSJ3, FUS, GADD45GIP1, GAR1, GATAD2A, GATAD2B, GBP2, GIPC1, GIT1, GIT2, GNL3, GPATCH4, GPNMB, GRN, GTF2I, GTPBP4, H1-0, H1-10, H1-3, H1-5, HADHA, HCFC1, HIVEP1, HMG20A, HNRNPA0, HNRNPA2B1, HNRNPA3, HNRNPAB, HNRNPD, HNRNPDL, HNRNPF, HNRNPH1, HNRNPH2, HNRNPH3, HNRNPK, HNRNPL, HNRNPM, HNRNPR, HNRNPU, HNRNPUL1, HP1BP3, HRNR, HSPA1A, HSPA5, HSPA8, HSPA9, HSPB1, IGF2BP1, IGF2BP3, ILF2, ILF3, INO80E, IQGAP1, IRF2BPL, ISG20L2, JUP, KARS1, KHDRBS1, KIF1B, KLHL22, KMT2A, KNOP1, KPNA1, KRI1, KRT1, KRT10, KRT16, KRT18, KRT2, KRT5, KRT6A, KRT6B, KRT6C, KRT78, KRT8, KRT9, LAMP1, LARP1, LARP7, LAS1L, LGALS3BP, LGALS7, LIMA1, LLPH, LMNA, LMO7, LSM12, LSM5, LUZP1, LYZ, MAK16, MAP1B, MAP4, MAP7D1, MATR3, MBD1, MBD2, MCM7, MECP2, MKI67, MOV10, MRGBP, MRPL2, MRPL30, MRPL32, MRPL34, MRPL41, MRPL49, MRPL52, MRPL54, MRPS10, MRPS12, MRPS14, MRPS17, MRPS18A, MRPS18B, MRPS21, MRPS23, MRPS26, MRPS28, MRPS31, MRPS35, MSH2, MSH6, MSI2, MYBBP1A, MYH10, MYH9, NAT1, NAT10, NCBP2, NEBL, NHP2, NIFK, NKAP, NMNAT1, NOC3L, NOL7, NOLC1, NOM1, NONO, NOP10, NOP16, NOP2, NOP53, NOP56, NOP58, NPM1, NUCLEOLIN, NUFIP2, NUMA1, NUSAP1, P3H2, PABPC1, PABPC4, PAWR, PBRM1, PCBP1, PCOLCE, PDCD11, PDLIM7, PHF10, PHF14, PHF5A, PLOD1, PLRG1, PNN, POLR1G, POLR2E, PPHLN1, PPL, PPP1CA, PPP1CC, PRKDC, PRPF19, PRPF40A, PRPF8, PRRC2A, PRRC2B, PRRC2C, PSMC3, PSMC6, PSPC1, PTBP1, PTCD3, PTPRE, PUF60, PURA, PURB, PWP1, PYM1, RAB3IP, RAD23B, RAI1, RALY, RAMAC, RBBP5, RBM14, RBM17, RBM25, RBM28, RBM3, RBM34, RBM39, RBM6, RBM7, RBMS1, RBMS2, RBMX, RBMXL1, RFC1, RNMT, RNPS1, RPL10A, RPL11, RPL12, RPL13, RPL13A, RPL14, RPL15, RPL17, RPL18, RPL18A, RPL19, RPL21, RPL22, RPL23, RPL23A, RPL24, RPL26, RPL26L1, RPL27, RPL27A, RPL28, RPL29, RPL3, RPL30, RPL31, RPL32, RPL34, RPL35, RPL35A, RPL36, RPL36A, RPL36AL, RPL37A, RPL38, RPL4, RPL6, RPL7, RPL7A, RPL8, RPLP2, RPN1, RPS11, RPS13, RPS14, RPS15, RPS18, RPS19, RPS19BP1, RPS2, RPS20, RPS21, RPS23, RPS24, RPS25, RPS27L, RPS29, RPS3, RPS3A, RPS4X, RPS5, RPS6, RPS7, RPS8, RPS9, RRP15, RRP1B, RRP36, RRP8, RRP9, RRS1, RSL1D1, RTCB, RTRAF, RUVBL1, RUVBL2, S100A8, S100A9, SAFB, SAFB2, SARNP, SCAF11, SEC13, SEC16A, SERBP1, SF1, SF3B2, SF3B3, SF3B4, SF3B5, SF3B6, SFPQ, SGPL1, SH3BP4, SHFL, SKIC2, SKIC3, SKIC8, SLC25A3, SLC2A1, SLIRP, SLTM, SLX9, SMARCA4, SMARCA5, SMARCB1, SMARCC1, SMARCC2, SMARCD1, SMARCD2, SMARCD3, SMARCE1, SNRNP200, SNRNP70, SNRPA, SNRPC, SNRPD1, SNRPD2, SNRPD3, SNRPE, SNRPF, SNRPG, SON, SOX21, SPTAN1, SPTBN1, SRP14, SRP9, SRPK1, SRRM1, SRRM2, SRRT, SRSF7, SRSF9, SS18, SS18L1, SSBP1, STAU1, STAU2, STEEP1, SURF6, SYNCRIP, SYNPO, TADA3, TAF15, TANC2, TARDBP, TCERG1, TCF20, TCP1, TFAM, TFG, THRAP3, TIA1, TIAL1, TJP1, TNRC6A, TNRC6B, TNRC6C, TRA2A, TRA2B, TRIM28, TRIP4, TSLIG3A, U2AF1, U2AF2, U2SURP, UBA52, UBAP2, UBAP2L, UFD1, UPF1, VCP, VIM, WAPL, WDR5, WTAP, YBX1, YBX2, YBX3, YLPM1, YTHDC1, YTHDF3, ZC3H11A, ZC3H18, ZC3HAV1, ZCCHC8, ZCCHC9, ZCRB1, ZFP64, ZFR, ZNF148, ZNF326, ZNF362, ZNF609, ZNF740, ZNF800
